Paper: PMC8829943
Source: Rummagene, which extracts columns of genes from supplementary tables. Genes are given as human symbols even where the study used another organism, and not in the table's order.

Column: ao1c04491.nxml--gene_symbol
Caption: Biotechnology. The primer sequences for NFKB, IL1B, TNF, TLR4, and ICAM1 are listed in **Table 5**  Primer Sequences for NFKB, IL1B, TNF, TLR4, and ICAM1 by qRT-PCRNFKBIL1BTNFTLR4ICAM1
Genes (5): NFKBIA NFKB2 TNF IL1B PTGS2
